Gene lists read by software from the paper's tables and supplementary files (Rummagene). Names were converted to human gene symbols, whatever the organism studied; row order is not kept.

Genes (55): CCL5, HERPUD1, CXCR2, PTPRC, PIK3CG, CCR4, KDR, ABCB6, CYBRD1, CALR, STEAP3, ATP13A4, CCR7, PLCE1, STOML2, LCN2, PKD2, CA2, KCNJ2, CAV1, C5, LRP6, SLC25A27, ABCG2, CNNM2, PRKCB, SFXN1, TBXAS1, CCL19, SLC25A37, GOT1, FXYD1, C7, CD38, CLN6, S1PR1, WFS1, SLC4A7, NEDD4L, NPFF, SCARA5, ATP1B2, XBP1, SAA1, JPH1, BDH2, ANK3, MTSS1, PROK2, CXCR4, ADCYAP1, CXCL13, NEO1, MTF1, CKB
Column: Table2.xlsx-Sheet1-id

Genes (12): CXCR2, CCL5, ABCG2, MTF1, PROK2, S1PR1, PKD2, SAA1, ABCB6, TBXAS1, CA2, ADCYAP1
Column: Table3.xlsx-Sheet1-symbol

Genes (9): ABCB6, TBXAS1, S1PR1, CCL5, MTF1, CA2, PKD2, ABCG2, SAA1
Column: Table6.xlsx-Sheet1-id

Genes (27): SLC4A7, S1PR1, ATP13A4, CKB, MTSS1, LCN2, ADCYAP1, SCARA5, ABCG2, CCL5, ABCB6, STEAP3, CXCR2, PKD2, C7, CYBRD1, SAA1, PROK2, ATP1B2, MTF1, CCR4, CCL19, CXCR4, HERPUD1, CALR, CA2, TBXAS1
Column: Table4.xlsx-Sheet1-symbol

Genes (523): XCR1, DRD2, WNK4, SLC9A6, AVP, SCNN1A, ABL1, CDH23, NUBP1, TF, ATP6V0E1, P2RY2, CIB2, STC2, SIRT1, SLC31A1, CCR2, APOA1, ANXA7, CYP4F2, CAV3, CACNA1A, GPER1, CCL23, SLC30A5, INPP4B, RAB7A, ATP6V1B2, HTT, ATP6V1G3, OPRL1, ABCB7, GNA13, GJA1, CALB2, PTGER3, FAM20A, LCN2, LTF, SLC9A8, SLC39A6, ARF1, APOE, SFXN3, CYSLTR1, ATP6V1C1, GRINA, RAB39A, KLHL3, F2, PROK2, ATP1A4, GRIK2, HJV, ATP6V1B1, PRKCA, TMC8, SLC26A3, SOD2, ITGB1, DLG4, TBXAS1, PPT1, EDNRA, CACNA1F, C5AR1, BTBD9, HRH3, HMOX1, TRPC7, CCL13, CCR6, CLDN16, DRD5, COMMD1, MCUR1, TMTC2, PTH, ADM, CXCR2, FASLG, SFXN4, CAV1, TRPC5, CYP27B1, SLC25A37, GRIN1, FABP3, ATP6V0D2, NOX1, FTL, FGFR4, SLC9A9, CCL7, CRH, BMP6, ADRA1A, EDN3, HERPUD1, SLC9A2, CLIC4, ABCC2, XCL1, FTH1, SLC9A5, VDR, HTR2B, INS, ATP6V0A1, GDF2, NEO1, TMEM64, TCIRG1, MTF1, RAB38, IL2, CYP11B2, PKHD1, SCO2, MCOLN1, CHRM2, SLC9A3, RNLS, CCL1, ATP6V0A4, ABCB6, HEXB, CSRP3, SLC25A27, TGFB1, CLN6, C5, CHRNA10, HPX, TRPV5, CCL15, NMUR2, KL, ABCA1, HYAL2, MT2A, C7, HTR2A, JPH4, FBXL5, PKD2, FLVCR1, TRIM24, STEAP2, CCR8, MCU, CA12, NEDD4L, SLC46A1, LRP6, STC1, RYR2, SLC7A8, ATP1B2, LCK, PRKAA2, SLC4A9, NPY2R, SLC25A28, OTC, ATP1A3, HRH4, C3AR1, KCNK3, CRHR1, KCNH2, LIPG, SLC30A4, ATP6V1A, TAC1, ATP6V0D1, PLA2G6, CCL5, SLC4A3, FTHL17, CNGB1, ABCG2, HNF4A, SLC4A7, LPAR1, SCO1, ABL2, PDK2, ADCYAP1, KCNA5, SOD1, ATP13A4, GALR2, ATP6V1H, ATP6V1D, KCNJ10, CALB1, SLC26A6, RXFP3, PRKN, SLAMF8, B2M, GPR3, GNAT2, TTPA, SLC9A7, CCKAR, SYPL2, ANGPTL3, DISC1, JPH1, CCR9, P2RY1, TMBIM6, ATP1B1, RAB20, TRDN, PIK3CB, POLD1, TBXA2R, DDIT3, CAMK2D, ACO1, ENPP1, SLC39A4, LPAR3, HFE, CALR, BCAP31, SLC9A1, OXTR, EPAS1, BAK1, TESMIN, SV2A, OXT, SLC31A2, HCRT, SLC24A4, EPHX2, KCNJ2, TRPC1, MELTF, CFTR, ATP6V0C, CA2, SLC9A4, PDE6B, WFS1, BDH2, PDE6A, SFXN2, MT4, NMB, DGAT1, GCK, PDK4, STEAP4, NPTN, FXYD1, RHAG, SFXN1, DRD3, RYR1, SLC26A9, TMEM165, SFRP4, ERFE, GPR6, HIF1A, KCNMA1, TFRC, JPH2, ATP1A1, ATP6V1E1, S1PR4, S1PR3, CCL3, MICU1, CHERP, SLC4A10, CCR10, DRD4, TFAP2B, IREB2, NOL3, BDKRB2, RGN, CASR, AGT, XIAP, SLC4A5, SNCA, PTPRC, PRKACA, KCNA1, ATP7A, SAA1, SLC35G1, SLC34A3, ATP2A2, PLCG2, MLXIPL, ESR1, CCR5, SCARA5, EDNRB, TRMT10A, FKBP1A, TRPV4, SLC8B1, SLC34A1, TRPC6, XBP1, PRKAA1, CCL14, CXCL13, NPFF, SCNN1B, EDN2, ATP7B, S1PR1, CP, DGAT2, STIM2, CCDC47, TMPRSS6, VAPB, PLN, GPAM, TGM2, ATP12A, CYP4F12, SMDT1, SLC4A2, PTH1R, JPH3, SLC8A1, SLC39A13, ATP1A2, GOT1, PTK2B, PICALM, TRPM8, FTMT, TPT1, UPK3A, EPB42, TRPC4, SLC11A2, HEPH, ATP6V1E2, C1QTNF1, CCL2, ATP5F1B, ATP2A1, LPAR2, TFR2, STEAP1, ANK3, MAFG, XK, PLCE1, CCR4, ATP2C1, CUL5, ABCG1, APP, ALAS2, SLC66A1, CCL11, CUTC, FECH, ATP1B3, BDKRB1, CCR7, CALCB, CCDC22, SFXN5, CACNB4, RHCG, CACNA1C, SCNN1G, APLP2, CXCR4, MYC, TRPM7, SLC4A8, NHERF1, UTS2R, ATP6V1G1, PSEN1, SLC30A8, CD55, SLC4A1, MT1X, KEL, EDN1, AVPR1A, CYBRD1, GNA15, SLC4A11, ATP6V0E2, CNNM2, SLC40A1, TPCN2, CCL28, CCR1, AGTR2, ATP6V1C2, CCR3, MT3, FKBP1B, SLC12A5, ANK2, TNNI3, CD24, IBTK, TRPM1, CD38, FXN, ITPR1, PVALB, CHRNA9, PDGFRA, GRM1, ITPR3, CCL19, ATP2B4, ERO1A, SLC34A2, CYP4A11, CXCL12, SLC4A4, TACR1, HRC, GCM2, UTS2, PRNP, SLC24A2, AQP11, GALR1, RMDN3, AMELX, TNFSF11, GTF2I, AVPR1B, CLN5, SLC11A1, MTSS1, GHRL, KNG1, P2RY4, PRKCB, PSEN2, ATP6V0A2, JAK2, ATP6V1G2, PRKCE, RAP1GDS1, F2RL1, BCL2, LYST, CD52, ATP4A, CCL8, ATP2B2, CPS1, MCUB, SLC30A1, CKB, RYR3, CCKBR, CCL21, ATP6AP1, MCHR1, SLC26A4, FGF2, ELANE, CLN3, SLC22A17, GNB1, GLP1R, SCN7A, TMPRSS3, CETP, CHP1, STEAP3, GIPR, CLCN3, CD40, STOML2, EGFR, DMPK, SLC39A14, KDR, NDFIP1, HMOX2, PML, SLC8A3, HTR2C, DRD1, IMMT, FIS1, ATOX1, HAMP, ANK1, CXCR3, RIC3, ATP6V0B, BAX, AGTR1, GPR12, CALCA, GNG3, FGF23, PKD1, P2RX7, S100A14, MC3R, MICU2, ATP6V1F, PIK3CG
Column: Table1.xlsx-Sheet1-id

Genes (16): C5, CA2, LCN2, ABCB6, SAA1, MTSS1, STEAP3, ATP1B2, ABCG2, SLC25A27, TBXAS1, PKD2, ATP13A4, CCL5, MTF1, S1PR1
Column: Table5.xlsx-Sheet1-Gene

Paper: PMC13601949
